Gene lists read by software from the paper's tables and supplementary files (Rummagene). Names were converted to human gene symbols, whatever the organism studied; row order is not kept.

Genes (1664): ADCY7, RNF169, ZFY, ATP6V0C, ZNF862, CSF3, ARL10, ASB4, SUN1, RTL6, SCML2, DDX43, ZMYM3, VWA5B1, CKM, BHLHE23, EBF1, LILRB2, PIEZO2, PITPNM2, BEX4, SRRM2, RPS6KA2, CCL20, ATXN2, KBTBD11, OOEP, ZC3HAV1L, COL13A1, TCTN2, ANKRD65, POU2F3, NPR2, ZG16B, PRLR, CCDC85C, EVL, NLGN4X, UAP1L1, BCL2L2-PABPN1, DAB1, RGS6, ZYG11A, PAQR8, ERV3-1, CCDC73, DNAJA4, XKR4, ECHDC2, MUC3A, SHROOM2, MTSS2, ANKEF1, ACRBP, ARHGAP24, AK1, FOXN1, UBE4A, RGS2, NDRG4, CHDH, SYNPO2L, CSRNP3, CLMN, NPTX1, MID2, BEX2, CLNK, EIF4A1, CTC1, ABCA5, FABP3, ACVR1C, FSD2, NLGN2, CGNL1, AK7, SULF2, MBTD1, PLEKHM3, NNAT, CD244, ALDH3B1, STRIP2, ZDHHC23, KCTD19, LPAR2, LIPG, PILRA, PITPNC1, RNF168, SECTM1, NPR3, CHRNB4, CNN3, SIGLEC12, PLA2G4E, LMLN, FRMPD1, RNF112, KCNMA1, PGA4, ARHGEF17, SRSF12, RNF38, SH3RF3, BDKRB2, ZBED2, DIP2A, DTX1, SLC2A9, TTF2, SHC2, COL11A2, NKAIN1, PGGHG, TTBK2, AJAP1, TMPRSS9, PDGFA, EHBP1, CFAP70, SLC6A6, TGFB2, PINK1, TAMALIN, YJEFN3, TREML4, NKPD1, FOXN3, ARMCX1, MYO18B, DUOX1, MTURN, CDH3, PLAGL1, DENND3, TNFRSF10D, BAG3, CELSR3, IL17RB, PGLYRP3, MYOZ1, DNAH17, DMXL2, TBXT, TCF7L1, SOS2, SYT6, DLL1, SYN1, ZNF337, NSD3, SLC34A3, GOLGA4, HS3ST1, NMNAT2, DCBLD2, TPP1, HMCN2, HEYL, PRKCA, IRAK2, CPAMD8, SEC31B, PLAU, HMX3, TAS1R3, C2orf92, MAP7, WDR35, GTSF1, KLF4, DEXI, INPP4A, GOLGA6L4, HACE1, TM4SF19, GPC5, PXDC1, SMARCA2, SPSB1, CRTAM, SRRM3, CCDC74A, TET2, SPIN2A, CPEB2, SCTR, REEP1, NHLRC1, TSSK3, MST1R, UBE2QL1, SPIRE1, C1S, FOXP4, CD4, ZNF334, ERCC6, TACC1, NR2F2, LENG8, PM20D2, PDE6G, ZNF83, AXIN2, NIM1K, MFAP5, AK8, ERAP2, ITIH2, AFAP1L2, SAMD10, ADRA2A, CMTM4, ZMAT1, TMEM59L, AQP7, NOMO3, TSPAN2, TNFRSF11B, CD22, NBPF12, ADGRG7, EPB41L5, TMEM269, TERT, KIF3A, HRNR, PHEX, TBC1D4, RIPK4, DCT, SLC12A2, TMEM266, TEKT4, CALCOCO1, FOXD3, KLHL24, CA4, NEK3, GLB1L2, L1CAM, ARHGAP20, PIK3CD, DNAI2, GLIS2, PTPN20, PYGL, POLR2F, AP3B2, MERTK, SLC5A6, SLC35E2B, GBE1, RADIL, NOTCH2NLA, KCNC4, ABHD17C, RANBP2, NBPF10, CNTFR, DNM1, ROR1, MYO15B, RNF207, CYTH3, TCF7, GAL3ST4, SMO, KIAA1549, KEL, PLBD1, EIF1AY, GEM, CAV1, TLCD3B, PMEL, ACSM4, GIMAP5, CRYBG1, VSIG10, IRS2, CCDC33, WIF1, FMNL2, FOS, PTGFRN, RAD52, CEACAM16, SPAG8, KAT6A, GGN, CUX2, PIP5KL1, ONECUT2, TTC17, GSTM3, GPRASP1, ADGRD1, VWCE, OTULINL, BLK, BTBD19, ALAS2, GJB2, CLCN7, ANGEL1, ZNF391, VAV3, DRD4, CHI3L2, UNC13C, CALML6, MYO7B, VCAM1, CTSF, FAM110B, FAM131B, SH3PXD2B, PIK3R5, LTBP1, DDX3Y, WSB1, FRMPD2, AKT3, STARD9, FERMT1, JUN, AMOT, SLC23A2, CYP7B1, SLC29A4, PPM1L, RSKR, COL5A3, RNF144A, KRTDAP, CPLANE1, CREBRF, KLF5, SLC26A11, SPART, DLEC1, CHRNA6, WNT8B, LPO, ZNF362, SIRPB1, DSCAML1, TCF7L2, SLC22A23, TP53I11, GPR157, VLDLR, FRMD4A, AVPR2, DIP2C, CLEC4G, SCN3B, PPP1R14C, JAG2, KDM5D, PRDM11, ASCL1, WWC3, RAB38, CAMK2B, PSD2, HIPK3, PARM1, CRY1, PLIN4, EGFR, NOTCH2, STUM, ZNF827, DOCK9, CCDC154, DRC11, GATA4, ZDHHC1, MUC15, DMGDH, SPATA3, GSDMB, CD40LG, SEMA4C, RILPL1, SPTBN1, CPEB1, HYPK, ASB9, CAPS, PDK4, RIMKLB, ZNF404, ZNF354B, CLYBL, TMPPE, GOLGA8A, LAMC2, PHF21B, PER3, GPRIN3, KCND1, RIMBP2, GPR183, TGM5, RAB11FIP1, DNAJB13, PSD3, SULT1A3, ARRDC5, PHF21A, ITGA1, SAMD3, ALK, TBX6, CLEC16A, ZNF280C, UNC13A, GYPB, MSRB3, NPIPB15, ZFP92, SULT1C4, INO80D, CPT1B, NOL4L, ARID1B, ARHGEF33, GALNT11, OR5H6, SLC41A1, PTPN3, AGO4, LAYN, AUTS2, GARRE1, FNIP1, XIRP1, FBF1, AZIN2, C2orf78, JAG1, LYPD5, LOXL3, FARP1, KCNJ14, STARD8, LEPR, COL18A1, THSD4, TMEM244, HBP1, CPPED1, TMEM91, GLB1L3, RAB5B, ITPR1, ZKSCAN8, SYNE4, FAXDC2, ADSS1, MATCAP2, ZSCAN18, WNT11, NRXN3, SNAI1, SERTAD2, THBS2, MYH3, SETBP1, ARMC9, TSC22D3, PRNP, APOE, IFT172, STRA8, PAIP2B, NPAS2, ALDH7A1, C2CD2, CD163L1, MMP24, RNF39, CHRNA3, DRC4, IL9R, ADAMDEC1, PARP15, HSPA1A, CFAP57, OTUD3, NCR2, ULBP3, WSCD1, PXDNL, DAGLA, DBNDD1, AFAP1L1, TRIM29, AMPD3, FOSB, ENO2, NLGN3, LIPC, ZEB2, RAP1GAP, NRG3, CDH18, IL7R, SERPINF2, PTGER4, MFAP4, DENND5A, RIPOR1, BIRC7, UTY, B4GALNT3, LCP2, CXCL2, SIGLEC1, A4GALT, NR5A2, DNAAF9, PTPDC1, MIDEAS, SLC26A9, MYCL, SYNJ1, MYLIP, FSTL3, HCRTR1, NAT16, MGAT3, SLC23A1, SNCAIP, LILRA6, SYDE2, TMEM86A, DUSP8, TMEM200A, ASIC4, MMRN2, FAM227A, NIPSNAP3B, IGF2BP3, NYX, NRARP, SAMSN1, L3MBTL1, DAPK1, RBL2, LDHC, PLD1, CTSW, DYNC1LI2, HSPA1B, AFF4, PHOSPHO1, MST1, DLC1, C20orf204, NBPF9, NTNG1, MAST3, EEF1A2, CAPN12, C1QTNF1, DNAAF8, KLF11, RGS20, ATP4A, BRD3, DNAH7, FHL1, TTC21A, UMODL1, LAMB4, SEMA6C, CLN8, ST8SIA1, PWP2, MYADML2, CBLN3, AKAP13, ENTHD1, MRC2, ANKRD50, OR2V1, ANK1, RGS12, GARIN1B, IL18RAP, FAM171A1, LIFR, HSFX1, CLCNKA, GRID2, MYO3A, PKDREJ, PTCH2, HCK, ABCA4, ZNF703, SYNM, GP6, CCDC197, PHYHIP, ASTL, INSR, UST, ITPR3, PVR, TENM2, TFPI2, NAV2, GH1, SLC47A1, CCDC74B, PDE9A, BACH2, SYPL2, SMARCD3, N4BP2L1, F3, CYP4F3, PLAC9, DCST2, ARID3C, TNFRSF9, ARHGEF4, CDH22, PRCD, JMY, HS3ST6, LRRC3, UBASH3A, FAM228B, C2orf72, CAPN2, RASGEF1B, DMRT1, TSPAN11, CACNA2D2, FBXL20, TRPV5, ADCY2, ITPKB, FOXP1, IGF1, PLXDC1, PLAG1, MAP3K9, DDO, CAPN8, TACR1, SLC25A34, AOC2, PERP, STAB2, KSR1, ABCA3, ARHGAP26, OTUD6A, CCDC191, CFAP221, RNF183, MAN2A2, LRRN1, HUNK, FBXO27, ZRANB1, BEND3, SYT2, CARD14, HLA-DQA2, TNS1, PIK3IP1, NFATC2, HTRA3, RHOB, ENTPD3, EXD3, NFAM1, SLC9A3, YPEL4, SHANK2, WT1, KLF12, MUCL1, PNPLA3, RICTOR, POTEI, RTEL1, DMPK, TERB1, UPB1, TMEM114, SPATA16, NOVA2, RIMS1, ADAM12, MSANTD1, SLC43A2, C17orf78, IL6ST, IGSF3, SV2B, DNMBP, GOLGA6L9, NELL2, COL4A5, FAM86B2, TRAF5, PAGE2B, PNMA2, LRP12, MASP2, MYSM1, PAPLN, TP53INP1, KIF5C, MYCBPAP, EDNRA, ATP7B, TIAM2, TRAF6, CYRIA, DNAH10, HPX, GRAMD1C, TDRD12, GPRC5C, RFLNB, APOD, MTARC2, LARP6, IGSF21, CLDN19, FOXO3, MDC1, MDGA1, EPHX2, ATXN7L1, IYD, TTC7B, ABHD6, TRPV6, ATP6V0A2, ZSWIM8, PIPOX, RAMP1, MYRF, FRAS1, NCAN, CTTNBP2, CIITA, VWA2, NPHP3, STX3, ATP2B4, SLC32A1, KRTAP5-10, PAPPA, SGSM1, LAMA3, LHFPL6, TULP2, GRHL3, FAM156A, PLA2G4C, MYEF2, SPATA18, SALL4, POU2AF3, GALNT9, CDH4, AIFM3, SLC4A9, FMNL3, PLPP2, PPARGC1B, IL2RB, TEC, SMIM3, MS4A14, PYY, SGSM2, JADE3, RHOV, CASQ1, PCDHGA5, LMO7, VSX2, SEMA4G, UBXN7, MYLK3, RALGPS1, EPHB4, CCR8, DHDH, LILRB3, ZNF214, MAP3K20, SSH1, FOXJ2, EPB41L1, TTLL3, SLFNL1, CAMSAP3, TRIM47, PRKCH, TRIM73, NR3C1, SOX9, SETD7, MPV17L, PPP1R3E, CDH11, EPHB1, SEZ6, NPTXR, TMCC2, FAM193A, CBFA2T2, CACNA1F, WBP2NL, ARHGEF7, CHL1, SIGLEC14, CAPN14, SCARF2, CYBRD1, JPH4, HTR6, MAGEA11, MCF2L2, SLC24A4, GCSAM, TNFRSF19, TNNT3, CD6, FAM3B, LRP11, SOFU1, SORL1, HIPK1, FAM81A, ZP3, THBS4, ANKRD18A, PLA2G4B, CSRNP1, CREB5, GIMAP8, FBLN1, GRIK4, KLK2, P3H2, CDK20, C1QA, C22orf23, HECW1, ACVR2B, FRG2, ITGAX, B3GNT7, HLA-DRB5, SERPINA9, PARVA, MYO5B, EGR1, C3orf52, CACNA2D1, PLCL2, CLEC4M, PTPRF, EPG5, GHRHR, PON2, TREM1, CLDN16, ENOX1, TMPRSS2, MPP4, MTR, MED13L, KCNN2, MAP1LC3B2, FZD9, NGFR, NMT2, MNMIP1, PON3, DENND2C, LGALS12, GATA3, SELENON, APP, LNX1, FILIP1, TMEM37, SLC66A3, ZNF300, CEP152, BCL9L, NIPAL4, MYH15, PLN, TMSB4Y, FGR, SULF1, LILRA1, WHRN, CREB3L1, SPRED3, ULBP2, ANGPTL2, EXTL1, NRN1, TRIM58, CDHR4, EEF2K, FN1, RNF224, PCSK4, ISLR, CACNA1D, CCL22, ABCA1, CABP4, ZNF560, NMRK2, APLP1, WNT2, BAIAP2, CNOT12, HSD17B14, RCOR1, EML6, SYNPO, NOS1AP, CERCAM, DTX4, CACNG8, NRCAM, CNMD, TM4SF1, CLCN1, PTGS2, IL1R2, FGF17, SPINT1, IGDCC4, SLC49A4, ATP1B2, ABCB6, ATP13A4, ALPK2, SRCIN1, SLC6A4, FLT3, ZNF717, MYOM1, CYTH1, ELFN2, SLC17A7, CASP1, SOWAHC, CEP68, SPTAN1, YLPM1, NID1, MYT1, SEZ6L2, BSN, INPP5F, SGK2, FAM184B, DUOXA1, MMEL1, IL32, CYP4F12, UBN2, CEP85L, EDA2R, PLEKHA5, MYO1E, MS4A15, RABL2A, ILK, DDB2, NIPAL1, PIGZ, MAPKBP1, WDR44, CLIP3, SETD5, LRCOL1, ADGRG2, ICOSLG, PRSS51, DDR2, CLTCL1, PHC1, MYO1D, DKK4, ABCA12, MRNIP, PPFIA4, SAMD12, GSE1, WFDC5, CD226, ADAM11, GPATCH2L, LTB4R2, PIGL, VCL, PDE8A, MCTP1, NAPB, SYNGR1, ADTRP, TCP11, TMPRSS3, C19orf18, THBS3, CDH23, SYT17, TGFB1I1, TRPM2, ZMYND12, DLGAP4, LDHAL6A, MAST4, NCF2, SCN11A, VWA5B2, GGT7, MID1, SNX29, LILRB5, CD93, C1orf226, VSIG1, IL18R1, VMAC, ARMCX4, TBC1D3B, ZSCAN4, CYP11A1, RASSF4, SRGAP1, EPHX1, FYN, KRT16, GPM6A, ADGRV1, UVSSA, ALS2CL, PCDH8, EEIG1, ARL4C, LRIG1, CA14, IL36G, KIAA1549L, PRKAB2, SPATA31D1, SH2D4B, NETO1, RHPN1, NYNRIN, GATD3, LZTS3, TMEM240, BAIAP2L1, DSC3, THNSL2, LBH, GPRC5B, EFNB3, DDIT4L, FRMD4B, S1PR1, PGLYRP4, LAMB1, STRC, ARHGAP17, PLA2G2C, LYPD6B, PCDH15, ARHGAP40, EZH1, ARHGAP10, PRRT2, GDF7, DSTYK, TXNRD3, GPR153, PADI2, KCNG2, TMEM178A, TP53INP2, TULP3, SARDH, ETV6, NTN5, CHI3L1, ATRNL1, TTC39C, TIPE3, OSBPL7, PEX5L, DGKH, RAB29, EHD3, LRCH1, SYN2, CCDC30, TRIO, INTS3, PPARA, MAPK8IP3, PLCD3, ETV3L, CPLX1, CYP27A1, MLF1, OR5K3, BACE1, GPR141, PXT1, HTR1D, RIN2, KNDC1, MMP25, HTR2B, TMEM63C, BANK1, PDLIM3, NEUROG3, DEFB4A, FAM241B, FLNC, RAVER2, ADHFE1, LAMA1, RBM20, SYNPO2, GASK1A, TTC34, SLC35D2, VANGL2, SIGLEC6, C1QTNF6, DLG5, SIRPD, MOK, ICOS, MYO1B, GUCY1B1, BBS1, ITPK1, ANOS1, ITGAM, FNBP4, IL12RB2, C1QTNF4, PTK2B, EP300, SUSD6, BAALC, CXCR4, YPEL3, IRAG1, CCN1, PRSS53, CNTNAP3, FOXO1, SMOC1, RARRES2, ACTA2, DNALI1, PRODH, TOB1, TNFRSF10C, MYH7B, PEX6, GATAD2B, TNFRSF25, EMX1, ARHGAP39, FGFR1, ZCCHC24, CACNG6, SOX13, IL13RA1, ZFYVE28, MEGF6, SYT9, TWSG1, ITGB3, C16orf89, TAS2R5, TMEM131, F2RL3, NMS, NBPF15, ABCC3, LRRC8B, ITGBL1, STK36, DDX47, RBM33, SRRM1, KLK3, OLFML2A, NDUFV2, TCP11L2, SHE, NGEF, AGAP5, NEURL1, DRC7, SPTB, STRA6, FAM86B1, EOMES, SLC12A6, ARHGAP44, PDLIM4, GBP6, KLHL21, ZNF502, COL5A1, NNT, CNNM4, KCNH3, KLHL6, SMG6, NT5DC4, GOLIM4, HMGA2, S100A3, NR1I2, TOGARAM1, CALD1, PCDHGB7, OTUD7A, PHYHD1, HEY1, TBKBP1, LRFN1, AKAP12, HHEX, MYRFL, COL1A1, GCC2, NLGN4Y, RGS11, AHRR, ASIC3, CIMIP2A, TMEM131L, ANKK1, ATP1A4, GIPC3, USP2, RAB11FIP4, DSG2, ZNF497, MMP14, ACHE, KSR2, ZNF366, MICALL2, PCYOX1, AIRE, POM121L2, IL40, DOK6, BHLHE40, NPIPB5, PMEPA1, FBP2, ZDHHC14, ABLIM2, ADCY1, INO80B, NRG2, ARTN, LOC102724560, CDKL5, DNASE1L3, FANK1, CACNG4, N4BP2, AARD, TINCR, SORCS3, CDHR1, SORCS1, CFTR, ANO6, PTPRS, CELSR1, BMP4, DICER1, TENT5A, GOLGA8B, SULT1B1, DCDC2B, CAMK1G, TNFRSF11A, GRIN2D, MMP15, KLF6, PPP2R2C, HSF4, TNC, PGBD5, FHIP1A, CECR2, TMEM63A, UGT2B7, CD84, VSTM2L, SPACA3, DOP1B, SLC9A2, ZMAT3, FAM229A, CRYAB, SAXO4, SMIM10L2A, GPR18, STX1B, HYAL4, OBSCN, SCARB1, NEFH, LPIN3, OR6S1, SGPP1, MYBPH, ADAM28, CXCL16, NR1D2, CFAP54, SLC45A3, SLC12A7, BMAL1, CLCN4, RARG, NBPF14, ELAVL3, ESPN, JPH2, TMOD1, HAMP, SYT12, PLEKHG3, ZNF589, FFAR1, HAVCR2, PLAAT5, HSD17B1, MED12L, AGBL2, TSPAN12, GAS7, FAM24B, HAPLN2, FAM174B, SLC7A3, KLHL11, RAB37, SYCP2, RNASEL, NOTCH1, AMY2B, SLC35F3, VAMP2, UNC79, ZMIZ1, SPINK13, HEY2, AGAP1, M1AP, CFP, RORA, STK32B, NOS1, CABYR, MYO15A, IL11RA, UBAP1L, FMOD, STOX2, DSC2, FAM153A, BNIPL, CDH1, CADM3, COLEC11, EFCAB6, TNFSF12, GPR150, NOD2, VSTM4, KLRD1, HGSNAT, UPK2, SRGAP3, AKR1C2, SLC2A14, SPNS1, ANKH, NOXA1, IVL, PPL, ITIH1, DUSP1, WBP1, CRYL1, TBXA2R, SPDYE4, SPRY2, GSTM5, ZNF808, PRF1, SLC40A1, PPP1R15A, ZKSCAN1, LAMP3, RPH3AL, PROM1, CDC42BPB, ZNF514, KLK14, ZNF853, PHKA1, ECM1, MTUS1, GSTM2, NT5E, SAXO3, TRMT9B, LZTS1, TDRD10, CLIC6, CSPG4, NUAK2, TSPEAR, FSCN2, RPS4Y1, PAH, LOC389831, VWF, EFEMP1, ASIC1, GPSM1, ARC, ERC1, TMPRSS11B, IQCK, DTX3, RS1, LILRB1, LINGO1, RGPD8, OTP, BRICD5, SORCS2, MAML2, PIWIL2, TAGLN, RAB15, GALC, RBFOX3, COG1, BTAF1, HLA-DQB2, ANO3, LRRC25, IRGM, NR4A2, ASAH1, GPR152, HSPA6, NPC1L1, ZBTB25, C14orf132, BTBD8, FBXL2, ST3GAL6, LAD1, CHST6, PDE6B, CDC42EP4, VASH1, SMIM17, ACCS, GAL3ST1, FNDC4, TMEM150B, ESYT2, IL18BP, VPS13A, CSRP2, IKZF2, BCL2L10, ARHGEF16, NEXMIF, LPP, TDRD15, PKHD1, ATXN7L2, PDE1C, RGS1, AOC3, RAB32, CETP, COL7A1, DSG4, ZNF423, GALNT14, SLC10A2, TUT4, RAB6B, MAL, TACSTD2, TAS2R31, CLGN, SDC2, EFNA1, CACNA1G, PTPN13, NDRG1, KASH5, RASAL1, MARCO, PSTPIP2, JHY, F8A3, C1QTNF12, HECW2, TTYH2, LY6G5B, RHOXF1, LIF, AMER2, USP9Y, PER1, JMJD7-PLA2G4B, GALNT8, NOTUM, MAP3K14, IFITM10, KLK4, NOL3, TTC24, FNDC10, BCAS1, NR2C2, ANO9, LIMS2, TIPARP, ACKR3, SMARCA1, TNXB, LILRA4, ZBTB4, IGFBP3, PCSK5, CACNA1E, SLC22A7, KCNMB1, GAB3, RASD1, ZBTB43, SSTR2, AMFR, KCNK10, FURIN, TARBP1, GPAT2, NCS1, DNAH1, ZNF280B, PLEC, PAN2, GYPA, KLK1, POPDC3, NBPF26, ARHGAP21, SMC1B, AMIGO1, PLK2, ULK2, C13orf46, TLR5, GABRQ, WDR27, CAMK2N1, GPR179, CEACAM19, SCNN1D, CASKIN1, TRIB2, ZC2HC1B, AFF3, HSPG2, CHRM4, MSH5, IL13, CD109, HOOK1, TBC1D3L, BCAT1, MORC3, CILP2, TPCN1, NKTR, SHANK3, EPAS1, LAMB3, WNT2B, LPAR1, ADCY4, TENM3, LRRC75B, CTNND2, TREML2, OVGP1, SEPTIN10, ADAMTSL2, GAS2L3, CHKB, GDNF, LRIG3, EEPD1, KRTAP5-8, MAG, SCUBE1, EPX, DKK3, GPA33, MTMR11, DNAH6, HEATR4, TNFRSF10B, MAPK10, PRAM1, FNDC9, COX6B2, SLC25A29
Column: mmc2.xlsx-Down_regulated_genes_FC_2-EnsemblID
Caption: Table S4. List of differentially expressed genes found in transcriptome data

Genes (1629): DNAH1, KCNG2, ASIC4, GYPA, DHDH, TBC1D4, CDHR4, ZNF362, SCN3B, XIRP1, ZNF862, IFITM10, AKAP12, MAP3K20, SMIM3, SEC31B, ARHGAP17, SCARB1, ADRA2A, KCNMB1, MYO5B, GABRQ, GOLGA6L4, NAPB, PTCH2, ACVR1C, RGS12, CPEB1, FRAS1, EBF1, DYNC1LI2, PXDNL, DSCAML1, ATP1B2, GRID2, ANO3, GAL3ST1, NPTX1, LPO, NRXN3, TNFRSF9, AFF4, PRSS53, DOCK9, SEZ6, PYGL, CDKL5, TTF2, IL18R1, ZP3, GPC5, CALML6, ASCL1, SIGLEC12, CHST6, VWA2, IL40, CACNA1F, DLC1, SLC6A6, KASH5, TNFRSF25, CFP, TMEM114, SHANK3, RNF38, PTK2B, GASK1A, HSPA1B, GJB2, GHRHR, ULBP3, IL11RA, SRSF12, LYPD5, YLPM1, LPAR1, NOTCH2, IRAK2, ATP2B4, RPH3AL, PGLYRP4, NAT16, NIPSNAP3B, C2CD2, MAGEA11, RNF168, PDLIM4, SPATA31D1, SOS2, C1QTNF12, EOMES, CACNA2D2, KRT16, LILRB5, PRNP, ENTHD1, MYH7B, CYP11A1, MYADML2, ARHGEF17, MYO1E, KEL, PSTPIP2, SLC35F3, TMEM59L, KLK2, LPP, ZNF717, UBE2QL1, TGM5, SORCS2, NDRG4, DUOX1, S1PR1, ECM1, GLB1L3, BMAL1, EEF1A2, FNIP1, CDC42EP4, TRIM73, NLGN3, IKZF2, CASKIN1, TARBP1, DICER1, SLC12A7, COL13A1, FOXP4, TMEM266, FAM228B, PRF1, ABHD17C, PAPLN, ANKRD50, WFDC5, SLC12A6, ARHGEF33, PNMA2, FAM184B, EPG5, APLP1, TLR5, DTX3, FOS, TBKBP1, DSG4, DOK6, BACE1, TACR1, MYOM1, GIMAP5, SH3RF3, MYO15A, INPP5F, SYT9, KCNN2, CALD1, TMPRSS3, SLC22A23, NEK3, FRG2, JAG1, PON2, IRS2, LIMS2, RNF112, CDK20, GBE1, EMX1, SYN2, ANKH, SMO, TRPV5, NBPF15, ADAM11, POTEI, UBAP1L, MED12L, UBASH3A, ECHDC2, RPS6KA2, SV2B, IL2RB, INO80B, WWC3, AGBL2, PDE8A, MAN2A2, FAM81A, IRGM, POU2F3, NMNAT2, ANKRD65, ABCB6, LRRC25, TEKT4, RAB5B, ROR1, RBM20, VSIG1, MST1, ATP7B, AIFM3, ITGA1, RGS20, PRDM11, IGDCC4, VWA5B2, DNAH6, JPH2, SPATA3, C17orf78, GGN, HTRA3, CNTFR, TFPI2, INO80D, SMC1B, TCF7, PKDREJ, POU2AF3, RNF207, OLFML2A, ARMCX4, C1QTNF1, TULP2, EPHB1, CD84, DLG5, CCDC73, FILIP1, PAN2, RIMKLB, CNTNAP3, PPARA, PLAAT5, CIMIP2A, PARVA, HSFX1, FNDC9, EFNA1, DAGLA, HOOK1, EIF4A1, RHPN1, ATP4A, UNC13A, ZRANB1, HSD17B1, PDLIM3, EZH1, FMNL3, EPX, TXNRD3, GPR179, CLDN16, GH1, CRTAM, ABCA3, LAMA1, BACH2, LRRC8B, DNM1, NNAT, B3GNT7, MYLIP, SLC2A9, GARIN1B, SALL4, RAB32, ZSWIM8, PCYOX1, CBLN3, TIPARP, PPFIA4, OTUD3, WIF1, NOTCH1, PHYHD1, KRTAP5-8, PRKAB2, SLC24A4, AK1, TRAF5, LRCH1, GPR141, CSRP2, DNAH17, ARHGEF7, ARHGEF16, SORCS1, DSC3, CLEC4G, VMAC, TNNT3, SETBP1, SCNN1D, SULF2, IL17RB, KSR1, MTMR11, DLL1, SYT17, PIWIL2, LIPC, AKT3, LAMA3, MICALL2, EFCAB6, C2orf72, NRARP, CABYR, ZDHHC23, FRMPD1, CCN1, LIPG, EDNRA, ZFYVE28, ZEB2, XKR4, CLIP3, CYP7B1, IGSF21, TNXB, HSD17B14, ANKEF1, NSD3, MYO1B, AMPD3, MID2, SLC66A3, POM121L2, ABCC3, CTSW, GUCY1B1, NID1, ZNF808, WSB1, NRN1, FAXDC2, RABL2A, CELSR1, SPNS1, TOB1, TPCN1, OR6S1, JHY, SLC45A3, HUNK, VAMP2, SCUBE1, HRNR, SEMA4C, NOL4L, PDE1C, CPEB2, LNX1, EPB41L1, HYPK, FANK1, LAMP3, CPT1B, MRC2, CACNA1E, KCNC4, KCNH3, CLCN1, CDH4, LIFR, LAMC2, CFTR, PMEL, B4GALNT3, APOE, TMEM178A, STRC, TGFB1I1, AARD, RNF169, TNFRSF10D, TSPEAR, THBS4, MYOZ1, BAG3, HPX, SLC17A7, DAPK1, IRAG1, SLC29A4, NCF2, ANO6, NAV2, GPM6A, GAB3, PTGER4, DLGAP4, CAPN14, SNAI1, LRRC75B, FOXO1, BLK, TMEM150B, SIRPD, SIGLEC14, ZNF514, REEP1, PHF21B, TENM2, MAPK10, FOXN3, UNC13C, FAM241B, RASAL1, TIAM2, PERP, EML6, SYNPO2, EPHX1, WNT11, KLK3, PIK3CD, OTP, HECW2, KRTAP5-10, CD226, PLA2G4C, ONECUT2, FAM24B, AGAP5, ZNF703, PPP1R15A, CASP1, MYCL, CD109, CHRM4, KLK14, CACNA1G, FSTL3, NCS1, IVL, FOSB, CCDC33, GOLIM4, FMOD, SRGAP3, PRKCA, CNNM4, DSTYK, ATXN7L2, AVPR2, TULP3, TNS1, GRIN2D, FNDC4, ESYT2, FYN, MT-ND4, SRRM3, SERPINA9, CDH18, LRP12, MID1, MYH15, KIF5C, AFAP1L1, FERMT1, DNAAF9, TP53INP2, FRMD4B, PGGHG, MYRFL, C3orf52, ARHGAP20, THBS2, CLCN4, ITPKB, MERTK, EGFR, DNASE1L3, NPR2, DSG2, NPHP3, PIK3IP1, SUN1, RGPD8, PILRA, EEIG1, CCDC154, COG1, FLNC, SLC23A1, CSPG4, MAST3, CD40LG, TM4SF19, DNAJA4, P3H2, SARDH, PLEKHM3, SLC9A2, MASP2, TEC, SLC49A4, NBPF10, A4GALT, UTY, ADAM12, WDR27, APP, PAIP2B, LILRB2, BHLHE23, OTUD7A, PXT1, FOXD3, SPIN2A, ABCA5, CDH23, ARHGAP21, LMLN, NETO1, MYO18B, TMEM37, SHANK2, AJAP1, RAD52, TRIM58, EDA2R, CECR2, VWA5B1, PHEX, EGR1, ADCY2, MUC3A, SULF1, ANOS1, PAGE2B, CSF3, CPLANE1, SPAG8, PDGFA, ADGRD1, PTPDC1, CSRNP1, C19orf18, CYRIA, RAB15, RNF39, PTGS2, PHC1, HEYL, NT5E, CYP4F12, C1QTNF4, FOXO3, ADAMDEC1, N4BP2, LDHC, ANK1, STK36, ITIH2, GPA33, SOX9, SYT6, PLA2G4B, CAPN8, ZCCHC24, CLNK, GGT7, GIPC3, SMIM17, GTSF1, SIGLEC6, ADGRV1, ARTN, PVR, PHOSPHO1, BEX2, DNMBP, NOS1, RS1, GSTM5, ATP13A4, PLXDC1, PSD2, HSPA6, TTLL3, ATP6V0A2, HIPK1, CNOT12, TNC, RAB37, MATCAP2, ZKSCAN8, TSC22D3, FN1, HSF4, DCT, ADGRG7, TRIO, MLF1, UNC79, NRG3, AMY2B, ERC1, HGSNAT, ANKRD18A, TERB1, SOFU1, ZMYM3, CACNG4, BBS1, LARP6, CXCR4, ZNF853, LRIG3, SIGLEC5, TMPRSS9, TERT, CMTM4, ZMYND12, WBP1, STRIP2, DNAH10, EXTL1, MDC1, MCF2L2, HSPG2, SHC2, ARHGAP40, DDX3Y, MST1R, TRIB2, HTR6, ZNF366, TMSB4Y, RILPL1, TCP11, WDR44, NIPAL1, MMP24, GLIS2, EVL, SDC2, ZBTB4, HMCN2, SETD5, LAYN, CFAP57, BAIAP2L1, THBS3, MAP7, DNALI1, ENO2, GALNT14, UPK2, HTR1D, DKK4, ZNF337, IL18BP, TBXA2R, VAV3, SPIRE1, NBPF12, SAMD10, TMEM200A, MYBPH, NPC1L1, IL9R, SORCS3, TTC34, GP6, FLT3, PLBD1, DCBLD2, BANK1, DSC2, TREML2, DRD4, SH2D4B, DMGDH, NGEF, F2RL3, PIGZ, CAMK1G, CLMN, SIGLEC1, SCTR, CLTCL1, ARID1B, C1orf226, CTSF, CEP68, CIITA, KLK1, SYDE2, IGF2BP3, KLHL21, SULT1B1, COLEC11, LRRN1, RAP1GAP, CHI3L1, MT-ATP6, TRIM47, TTC24, RBM33, RASD1, SRRM1, DCDC2B, BRICD5, DIP2A, SECTM1, CARD14, MYSM1, MAG, ZNF334, PIK3R5, BTBD19, SUSD6, PHYHIP, CRYAB, JUN, RICTOR, ZNF391, FHIP1A, RADIL, TTC17, CLIC6, DNAJB13, OOEP, UBE4A, BCL9L, CYTH1, EPB41L5, USP2, EXD3, LRCOL1, LRRC3, CABP4, ACRBP, CAPN2, PRCD, ZC3HAV1L, RIPK4, TMPPE, L3MBTL1, SHE, NLGN4Y, EHBP1, PHF21A, CHL1, DDX43, ANGPTL2, CCDC30, BCAS1, NKPD1, DNAH7, FRMD4A, NIM1K, FAM86B2, CLYBL, ENOX1, TRIM29, TSSK3, CPAMD8, SSTR2, FBF1, AMIGO1, LENG8, IL7R, TP53INP1, USP9Y, ACTA2, HS3ST6, GAL3ST4, ITPK1, SYNGR1, UGT2B7, HMGA2, RAB11FIP1, IL13RA1, SPATA16, MAP3K14, HS3ST1, SPTAN1, KLF6, RSKR, LPIN3, RHOXF1, DDX47, EPHB4, GPRC5C, GLB1L2, ZNF214, ZMAT1, UMODL1, ZYG11A, SGSM2, F3, EFNB3, NGFR, CRYL1, RAB6B, TLCD3B, NOMO3, SLC40A1, PLAU, ZDHHC14, SLC35D2, GBP6, SLC23A2, LTB4R2, RNF183, OR2V1, MAPKBP1, FAM131B, PON3, KLK4, CCL22, IL13, TACC1, OVGP1, PTPN3, GCC2, MOK, ADCY4, HIPK3, RTEL1, ZBTB43, NKAIN1, ALS2CL, DDR2, CTNND2, MPV17L, DCST2, CAMK2B, SEMA6C, ASIC3, SLC6A4, DRC11, NOVA2, SYNJ1, SLC7A3, NRCAM, COL4A5, LRFN1, FBXL20, JMJD7-PLA2G4B, DMPK, ADGRG2, CLGN, ELAVL3, SLC35E2B, EIF1AY, INSR, MSRB3, SH3PXD2B, CERCAM, NEUROG3, LPAR2, TMOD1, ZC2HC1B, DEXI, ADSS1, TMEM86A, LOC105379554, AK7, NEFH, CACNA1D, VCAM1, ITGAM, SEPTIN10, FAM110B, OTUD6A, IYD, ALK, ACKR3, MT-ND1, CHRNA6, CTTNBP2, SCN11A, CXCL16, SMG6, RANBP2, LAMB1, PGA4, RARRES2, PIGL, VSTM4, MNMIP1, SLC26A11, MYO7B, WNT8B, PLA2G2C, MTSS2, LAMB4, PIEZO2, BMP4, AOC2, PLEKHA5, WDR35, TNFSF12, PEX5L, CD4, FBP2, SLC47A1, RGS11, GOLGA4, ATP1A4, CPLX1, FAM174B, NYX, NEURL1, EEPD1, NR3C1, EPHX2, GSTM2, ABCA12, SOWAHC, CNN3, LBH, F8A3, TTC39C, PLPP2, ARMC9, NR5A2, PTPRF, YJEFN3, SPSB1, NOS1AP, SYT2, MTARC2, IL36G, ULBP2, SLC32A1, LILRB1, CHI3L2, ATRNL1, CLEC16A, TNFRSF10C, DKK3, MYEF2, MAML2, TAS2R31, RFLNB, PLEKHG3, CDHR1, MTUS1, TAMALIN, FBLN1, THSD4, ALDH3B1, PRLR, PARM1, DEFB4A, FBXL2, RAB29, KCNMA1, PDE6B, MSANTD1, CAPS, GPRIN3, STX1B, UAP1L1, GPAT2, RIPOR1, CASQ1, NR2C2, ACCS, PCSK5, CCDC191, SCML2, COL5A3, CAPN12, ITGB3, DBNDD1, CADM3, C2orf78, PCDH8, GRAMD1C, MAP1LC3B2, CCDC74B, MT-ATP8, NR4A2, MUCL1, SRCIN1, DDB2, MS4A15, PER3, SGK2, KBTBD11, SPINT1, SPTBN1, NDUFV2, PLIN4, STK32B, ZNF280C, PEX6, ZDHHC1, TDRD15, FSD2, DLEC1, NIPAL4, ITPR1, CFAP70, MT-ND5, CREBRF, TMPRSS2, VSIG10, UST, FOXP1, ILK, DRC7, KCTD19, MCTP1, SNX29, ARHGAP39, ZBTB25, ANO9, GPR157, DGKH, NUAK2, PDK4, CYTH3, MBTD1, CYBRD1, GOLGA6L9, AHRR, CACNG6, SERTAD2, SELENON, CLDN19, SAXO4, OR5H6, GRHL3, RNASEL, ZNF404, HHEX, POPDC3, ADCY1, DRC4, GALC, ZNF300, ICOS, ARID3C, DUSP1, TSPAN12, FURIN, RASGEF1B, PCSK4, CA14, AFF3, LRP11, TRMT9B, ZNF589, LYPD6B, NPAS2, GPR18, OBSCN, S100A3, HSPA1A, KDM5D, COL18A1, SGPP1, NNT, TAS1R3, LILRA4, FAM227A, BAIAP2, INPP4A, WHRN, KNDC1, MAP3K9, SEZ6L2, CLCN7, ST8SIA1, SYNE4, ETV6, L1CAM, RHOB, NKTR, VASH1, TTC7B, NELL2, SETD7, RALGPS1, SLC5A6, ARL4C, PHKA1, ARHGAP44, PPP2R2C, ASIC1, UPB1, ARHGEF4, CTC1, SLFNL1, TCF7L1, FARP1, GPSM1, MYH3, TNFRSF11A, PITPNM2, UBXN7, TMPRSS11B, ESPN, DUSP8, UBN2, NCR2, AMER2, ARHGAP26, ALPK2, MMP25, PROM1, TM4SF1, NMT2, PCDHGB7, PPP1R14C, HBP1, ACVR2B, MYO3A, CD6, ZSCAN4, TMEM244, ZFP92, RAVER2, MEGF6, JADE3, IGSF3, SLC25A34, PCDHGA5, CBFA2T2, RASSF4, STRA8, SPART, GPATCH2L, WBP2NL, TCP11L2, TOGARAM1, IL1R2, BEX4, MMP14, FGF17, CFAP221, GPRC5B, CFAP54, ACSM4, ARMCX1, IQCK, FSCN2, LRIG1, CEACAM19, FMNL2, GAS2L3, LCP2, ZG16B, PIPOX, SAMSN1, ZBED2, BTAF1, TAS2R5, ITGAX, KIF3A, GIMAP8, FAM3B, YPEL4, ZSCAN18, WT1, TUT4, NMS, MYLK3, DMRT1, BEND3, ELFN2, NEXMIF, RIMBP2, KLHL24, FAM156A, PLK2, COL11A2, ZNF83, AUTS2, NR1I2, CDH11, SYNPO2L, MAL, GOLGA8A, STAB2, PXDC1, MRNIP, N4BP2L1, CYP27A1, SPATA18, IL18RAP, ASAH1, GALNT9, CACNA2D1, OTULINL, SMARCA1, GRIK4, BNIPL, DOP1B, HECW1, LY6G5B, SLC22A7, NPIPB15, IL12RB2, PLD1, CHKB, HCRTR1, SLC4A9, TTBK2, SPRED3, PLAG1, PLEC, GARRE1, TET2, MFAP4, TRPV6, SLC12A2, DDO, FNDC10, PAQR8, LINGO1, SHROOM2, KIAA1549L, CAV1, SRGAP1, CYP4F3, SNCAIP, C1QTNF6, PPL, PPM1L, GPR152, SSH1, FAM171A1, HAMP, SLC26A9, MUC15, CREB3L1, ABHD6, KLF5, BHLHE40, PLA2G4E, TSPAN2, GCSAM, STUM, GEM, POLR2F, STRA6, MT-ND6, TMEM131, TBX6, MAPK8IP3, ERV3-1, SYNM, MDGA1, ANKK1, PLN, ARHGAP10, AXIN2, ARRDC5, FOXN1, BAALC, SERPINF2, RARG, C16orf89, MFAP5, CHRNA3, PTPN13, FRMPD2, NMRK2, HACE1, NRG2, GATA3, RAB38, GAS7, GYPB, TMEM63A, STARD9, PARP15, COX6B2, TPP1, C14orf132, DIP2C, OR5K3, TAGLN, CDH22, MARCO, CLEC4M, SIRPB1, TSPAN11, LGALS12, CETP, FBXO27, SLC25A29, CSRNP3, PAH, ZNF280B, CXCL2, MTURN, JAG2, C22orf23, KRTDAP, ETV3L, PLAC9, AIRE, PDE9A, SYPL2, AGO4, CCL20, DNAAF8, C1QA, LIF, KAT6A, KLF12, TTYH2, HEY2, SLC9A3, DTX4, ANGEL1, SYCP2, DDIT4L, ZFY, PTPN20, TBXT, NTNG1, EPAS1, LAD1, NYNRIN, TMCC2, TMEM63C, ZNF827, KLHL6, CHRNB4, TNFRSF10B, VLDLR, KLF4, MMRN2, RAMP1, ZNF502, MYRF, NR1D2, C2orf92, AMFR, KCNJ14, AOC3, ISLR, PM20D2, ASB4, COL1A1, ABLIM2, BCL2L10, NPR3, TNFRSF19, ADCY7, MSH5, VSTM2L, DUOXA1, PSD3, LOXL3, ARHGAP24, PALM2AKAP2, HMX3, PKHD1, NFAM1, EHD3, NTN5, JMY, AZIN2, SYT12, GSE1, CLCNKA, KLF11, PLAGL1, MMEL1, CHDH, TMEM131L, ST3GAL6, INTS3, SMARCA2, TNFRSF11B, GSTM3, MED13L, TDRD10, TIPE3, JPH4, DMXL2, PGLYRP3, CDH1, CREB5, MAST4, CILP2, APOD, PPARGC1B, GPR153, KLHL11, TRAF6, PTPRS, STX3, DENND2C, UVSSA, VPS13A, CKM, ZNF560, ZNF497, GATAD2B, ATXN2, AKR1C2, FAM153A, NBPF26, ASTL, ALDH7A1, NPTXR, RIMS1, ITGBL1, PTGFRN, NCAN, ABCA4, SLC41A1, LILRA1, GPR183, TENT5A, AFAP1L2, GPR150, KIAA1549, HLA-DQB2, IL32, ARL10, BSN, BDKRB2, EFEMP1, ULK2, FGR, ENTPD3, BCAT1, SORL1, GALNT11, HYAL4, KCNK10, SOX13, RORA, SPDYE4, SEMA4G, M1AP, HAPLN2, IGF1, PDE6G, GDF7, NDRG1, MYT1, HEY1, ADTRP, ITIH1, CUX2, ZMIZ1, DAB1, SYN1, LDHAL6A, PAPPA, MT-ND2, PRAM1, SYNPO, FFAR1, MT-CYB, STOX2, MTR, SPINK13, PRRT2, NOL3, TENM3, PLCD3, SLC43A2, LZTS3, CD244, CPPED1, ARC, AGAP1, SMOC1, STARD8, RPS4Y1, CGNL1, RIN2, C1S, NFATC2, CDH3, SLC2A14, TACSTD2, CEP152, DENND3, TCF7L2, FAM193A, RNF224, TMEM240, FABP3, CALCOCO1, GATA4, TMEM91, SULT1C4, ABCA1, ZMAT3, CA4, THNSL2, RCOR1, ADHFE1, LEPR, DNAI2, ACHE, GPRASP1, RTL6, VSX2, NOD2, RGS2, PCDH15, CRY1, RBL2, MS4A14, NOTUM, TWSG1, PMEPA1, BCL2L2-PABPN1, SMARCD3, IFT172, TRPM2, NOXA1, NLGN4X, HAVCR2, PADI2, TP53I11, SPACA3, ATP6V0C, VANGL2, SRRM2, AP3B2, HLA-DRB5, VWF, MGAT3, SAMD12, FNBP4, AQP7, PNPLA3, SPRY2, AK8, NHLRC1, FAM229A, KLRD1, WNT2B, TREML4, CDC42BPB, ERCC6, LHFPL6, SAMD3, MIDEAS, SCARF2, RHOV, CNMD, CAMK2N1, LZTS1, CEP85L, MT-CO1, KCND1, PRKCH, MYO1D, BIRC7, ADAMTSL2, HTR2B, CEACAM16, LTBP1, ZNF423, OSBPL7, TCTN2, VWCE, PPP1R3E, CAMSAP3, NLGN2, MT-ND4L, LILRA6, MORC3, HCK, IGFBP3, ERAP2, DTX1, PYY, ZNF354B, ITPR3, CD163L1, HEATR4, ALAS2, IL6ST, TGFB2, CCDC85C, ADAM28, MPP4, COL5A1, CD93, PITPNC1, PIP5KL1, BRD3, FHL1, TREM1, CCR8, ATXN7L1, SGSM1, RNF144A, KSR2, GDNF, RBFOX3, SLC10A2, PGBD5, WNT2, FZD9, TDRD12, MMP15, RGS6, YPEL3, VCL, ZKSCAN1, FOXJ2, CCDC74A, SLC34A3, FGFR1, GSDMB, LMO7, DENND5A, MYCBPAP, ASB9, RGS1
Column: mmc2.xlsx-Down_regulated_genes_FC_2-Symbol
Caption: Table S4. List of differentially expressed genes found in transcriptome data

Paper: PMC9092267 (part 1 of 3)
